Paper: PMC10847447 (part 4 of 4)
Gene lists read by software from the paper's tables and supplementary files (Rummagene). Names were converted to human gene symbols, whatever the organism studied; row order is not kept.

Column: 41598_2024_53422_MOESM5_ESM.xls-GSE127165-Unnamed_1
Genes (2464): PLSCR1, OLA1, RAB23, RGS2, SDHAF3, PSMC2, KIF20A, RADX, PSMG1, NT5C3A, YWHAH, VDR, LLPH, CHGB, BRF2, NIPA2, LIMS1, PTGS2, MEX3A, NKD2, XRN2, NRG1, HSPA6, DUSP7, UBXN7, AREG, TRIO, PGP, UBE2Z, ZNF267, ATP2B1, MCM8, SLC38A1, KIRREL1, PCNA, EIF5A, FAM111B, PLAU, PRAME, ZWINT, PCDHB11, CENPM, KIF20B, SEM1, UCHL3, ZC3H12A, RNF168, COL11A1, KCTD17, NTM, PLOD1, CCNF, EIF4EBP1, FAM89A, PTPDC1, PRC1, AP2M1, ATAD2, S100A2, LUM, NIPAL4, SULF1, TGS1, XXYLT1, ELOVL7, LY6E, TXNDC12, ACTN1, ATP2B4, DDX18, GOLT1B, LARGE2, CDH24, KRABD3, CTSL, PCGF1, TAF5, H4C11, HIP1, CHAF1B, RACGAP1, CYRIB, FADS2, TIMM8A, GLIS2, MAPK12, PIWIL2, RSAD2, ATIC, TTYH2, FPR2, UBL4A, DENR, BRIP1, ADAM9, LYPD5, WDCP, FLRT2, CDCA5, NACC1, ANGPTL4, H2BC12, CXCL1, MAPK6, FOXK1, H1-2, RCN3, P3H2, GABRE, SMO, RIGI, MCM4, WARS1, PDPN, DHX9, NFKBIE, CACNA1B, ZNF639, AGTRAP, MSH2, TMEM132A, HIF1A, COL8A2, GART, DSN1, LRRC8C, FLAD1, IMPA2, PARP9, UBE2Q2, ABCE1, INTS13, SV2A, STARD4, HHLA1, EXOSC5, RRP36, ATP2C1, COL16A1, IL36G, MTFR1, MARK1, KCNK1, PSMA7, POTEE, FLNA, DEFB103B, TUBB, PXDN, EHD2, S100A7A, CYP24A1, SMPD4, SLC7A11, CPNE8, EDN2, CHRAC1, STX1A, H2BC5, TBC1D31, PROCR, DACT2, FERMT1, IFI30, GPN1, SEMA3C, POLQ, FBXO45, EFTUD2, IL2RA, CALD1, PUF60, SLIRP, COL1A2, EDN1, H2AC25, CLCN2, C4orf46, SERPINA1, DVL3, MTBP, B4GALNT4, ADAM8, PDE4B, LGALS9C, NUF2, KREMEN2, LAMA1, RAC3, LIMA1, KLHDC7B, DDX11, PRR9, CARD10, COTL1, PPIL1, HDHD5, NPM3, PNO1, E2F6, TNS4, RGPD2, ICAM1, AUNIP, MARS1, B3GALT6, SUPT16H, GOLGA7B, ATP6V1C1, IQGAP3, CEBPZ, TCEA1, SLC2A3, ADAMTS20, TRMT6, SLC9A7, NUDT15, USP18, EXOC6B, PTH2R, GTSE1, TPX2, CHST3, CSMD2, ADM, TLCD3A, LRRC75A, FMNL2, AXIN1, MARVELD1, TAF4B, TSR1, SERPINE1, CDCA3, TSFM, ROR2, PTPRZ1, PRIM1, TPI1, IL1A, CCDC3, ARHGAP8, CENPF, IPPK, NDUFA12, YTHDF1, CDH3, HCAR3, ANK1, SKIL, MCM3, FANCB, BAG4, PGAM5, CLEC12A, TMX1, CCL20, CDCA7, STAT1, NPLOC4, DLGAP4, OAS1, ENPEP, PLAUR, BMP2, MAP2, RAP1B, SHTN1, LGALS7B, AAGAB, TNFRSF6B, FANCD2, GINS1, CIAO2A, PLS3, TTYH3, RUVBL1, PRTFDC1, YIF1A, SH3PXD2B, NEDD1, GINS4, CSRP2, TCEAL9, P3H4, OLFML2A, CLDN1, CTNNAL1, RNASEH2A, TP63, C11orf24, RPN2, NTMT1, MYH9, ITPRID2, GPC1, SFN, LOXL1, MED27, RAD54B, SUV39H1, DGKG, UNC5B, OPLAH, TWNK, IL33R, CYB5B, KIF2C, CENPH, FANCG, SERPINB7, TFAP2C, MMP9, LRP12, GMNN, GNLY, DHCR7, SHCBP1, ADAM12, USP5, PPFIA4, ANKRD62, CDH13, EPHB2, DHX34, SDS, DPP3, TMSB10, DNMT1, SNX5, SKA2, PLA2G7, HROB, RFC2, DAP3, ASF1B, COPZ2, KLHL42, SLC24A2, PGBD1, TNFRSF12A, CXCL9, PFDN4, CENPN, RFC3, DST, CD58, PCGF6, H2AC11, FOXN2, NCAPG2, CTSA, ADCY3, SLC7A5, ZFPM2, RANBP1, CEACAM19, HSPA2, KRT6C, BAZ1A, RRAS2, PSMB8, MFGE8, MCM2, LAMC2, CHST11, TUBA1B, DEPDC7, HES4, ABCA1, ZBED2, H3C4, SPEG, NCBP2, TLR8, CCNB2, BATF2, PLA2G3, MCUB, CELSR3, PKMYT1, SUMO3, SLC47A2, CD80, RRAGC, PATL1, LSM1, MYO1B, H1-3, GPX7, SPOCK1, AHNAK2, EEFSEC, DDX21, ABCB6, IFI27L1, NOL11, FN1, MLLT11, TIMM10, ZC3HAV1L, AURKA, AURKB, INF2, FAM91A1, SKA1, CXCL6, ORC1, RNF13, NCEH1, PLEKHG2, OSGIN2, LTBP1, NOX4, ANKEF1, PLOD3, SEPTIN11, MRPL21, MRPS17, PNLIPRP3, EIF5A2, AKR1B1, SNRPB2, CLIP2, AQP9, NUP85, SLC11A1, JAG2, EIF4A3, RBBP8, SGIP1, ZNF668, ISG15, DHRS2, ARHGEF39, CENPK, CNBP, IGSF11, AMIGO2, MRPS2, ALPK2, MIF, VCAN, POLR2K, F2RL1, AFF2, SLC38A2, ALG3, ERF, RGS1, MMP3, DDX60, KRT75, TES, CYCS, TMEM14A, NOP10, NAA10, SLC28A3, SENP2, PPT1, U2SURP, RAB3B, CCDC34, LRRC15, TFDP1, MFSD2A, MEX3D, TBL1XR1, SERPINB4, FADS1, FAT1, DUSP2, ACVR1, APBA2, PC, CKAP2, BMAL2, IRX4, FNDC1, LOX, CDK1, CHEK2, TIMMDC1, ADGRL3, MCAM, BPGM, AMZ1, ALOX12B, MTCL1, HOMER1, IGSF1, AEBP1, PSPH, PDCD10, ISY1-RAB43, STK26, TOMM5, NAB1, CENPU, RELB, FKBP14, MSN, SLC44A5, SLC26A6, CIT, EVA1B, TOMM40, CCT4, NMNAT3, GPR87, CDYL2, TRIM59, HSPH1, RPL35A, CHST7, UCK2, NOL10, UTP18, ATF5, ODC1, UAP1L1, MED10, DYRK3, PFN1, CHORDC1, KDM5B, TCOF1, PSMC4, DRAP1, CNGB1, SPDL1, GJB6, NIPSNAP1, NUDCD1, EPSTI1, SPRTN, SLC7A8, S100A7, DLX5, CCT2, SELENOT, WFDC5, VANGL2, SLC15A3, PMAIP1, CDKN1A, TAF6, KLC2, CALU, WDR53, SACS, H2AC20, ZNRF3, PKP1, GALNT13, RIPK2, CD200, TIGAR, NCAPG, PFN2, STRIP2, PRKAR1B, PPP2R3A, RNPS1, PLXNA1, ATP5MF, CDC20, CEBPB, PLA2G4E, OTUD6B, FGD1, SLC5A12, KLHL13, DBR1, CDK6, TPM4, KCNC3, RTKN, ZGRF1, UBE2C, MRPS6, TMEM184B, USP14, FOXRED2, CEP152, MX2, C9orf40, LRP8, XPOT, IFI27, CAND1, EGLN3, ADD2, ENO1, COL4A6, KIF26B, LRRC42, EMC8, LIMK1, NCR3LG1, COX6B2, BOLA2, WNT7B, AIMP2, KLK14, ARPC1B, POC1A, ATAD5, ADA, NKRF, THOP1, IGSF9, CXCL11, GEM, RCC2, HCFC1R1, MICALL1, PSAT1, POLR1F, LSR, LSM4, MAGOH, CLCA2, FRS2, SCN3A, ARSI, MTMR11, ACP5, PRKCI, BMP1, NUP107, PTRH1, EME1, ITGAX, SKA3, LRAT, TENT4A, POLR1G, AGPS, IL32, BUB3, GBP1, APP, ESCO2, FBN2, CACYBP, MATN2, MDFI, TMEM64, CDH11, G6PD, MMP10, SEMA6D, NUAK1, PKM, UFD1, BAG2, MAP7D2, PBK, KIF13A, TMC7, GSDME, GCSH, ANLN, EIF3B, CYP2S1, MPHOSPH6, SNX10, LILRB4, HJURP, COL6A2, DTD1, ZNF598, EFNB2, SLC35G1, CCT3, ESF1, SIAH2, OLFM1, CAPG, SOCS1, PUS7, IGFBP3, DNAJC9, PDLIM7, ARL5B, MCM7, FST, CENPQ, POGLUT2, LCE3D, DDX39A, SOD2, PLA2G4A, RAG1, H2AC13, ARL6IP6, MMP15, RPS6KC1, AGPAT5, CENPL, GADD45GIP1, CBX1, ME1, CEBPG, KPNA4, MAFB, RELT, UTP14A, HR, CGAS, RPS6KA4, CPXM1, RAB34, TMEM200A, YES1, GJB3, RIDA, COL5A3, DERL1, RAD54L, VEGFA, PSMA2, CRKL, ASPM, PLEKHA8, CDKN2D, KLK9, IGSF6, SPC24, GLA, ARL6IP1, HSPE1, IGF1R, CCNE2, TMEM70, TACC3, FCER1G, PIGX, NEIL3, LHFPL2, NTAQ1, MED15, CCN4, NMB, COL22A1, EIF2S2, HAUS8, CLEC7A, RCAN1, PYCR2, PLOD2, UBE2L6, SPAG5, RECQL, ARPC5L, ALYREF, CEP170, SULF2, MMP19, NOCT, MEST, HLA-B, TK1, GJB2, SPARC, GJC1, MRPL32, EPCAM, RAN, BRCA2, MIIP, GJA1, CDK14, TLR2, FURIN, FAM43A, NRARP, GPNMB, DUSP6, OSBP2, LRRC58, DESI2, TET3, SLC16A3, KIF22, LRRC8D, BZW2, G0S2, OSGIN1, CBX8, ITGA3, HASPIN, IFI27L2, TMEM117, ATR, NCAPD2, TAF13, DEFB4B, SPINK6, MMP2, TFAP2A, PAK2, CYP26B1, CDC45, EMC6, PCDH17, POLE3, CKS2, XPR1, ERH, EXT1, USP35, H2BC26, NXT2, KLC3, BNIP3, CSF3R, SRRM3, CBX3, OAS2, MALSU1, S100A12, GFPT2, SGPP1, SRGN, SCRN1, SEMA7A, PLK1, GNA13, HAT1, ENTR1, HLA-F, SH2D5, SORCS2, PIF1, XPO1, CFAP20, LYPLA1, DPH2, CDK4, P3H1, GLO1, RAD51AP1, CYB5R1, TRMT10C, SCO2, HECW1, PALB2, ARTN, COCH, ABCF3, CXCL10, DCAF13, POFUT1, DDIAS, HENMT1, POMK, OPN3, EXO1, PLK4, RIMS2, CYP26A1, ZUP1, VMP1, PGLYRP4, COA7, KCNS3, KDM1B, DIP2B, MFAP2, TUBB3, CPSF6, MMP1, HOXD11, B3GNT5, AARS1, MTDH, LAMC1, LGR5, CHML, VPS8, MACF1, HDIP1, PSMB9, ANKRD13B, NCF2, CKAP5, CLTCL1, DCUN1D3, NDUFB5, GDI1, IFIH1, CERCAM, CTSC, OTUB1, SNRPE, ABCF2, ITGB4, HMBS, GUCY1A2, CD276, CDC6, ASAP1, TAF1D, TNNT2, RFWD3, GAA, TARS1, EVA1A, PSMB7, STRA6, CD86, MSANTD3, C1QTNF6, CREB5, WNT2B, CCT6A, DNMT3B, ORC6, CKB, MYO10, BRMS1L, ENTPD7, FANCI, RIMS3, SLC2A1, CAV1, FPR1, MAP3K20, KLRG2, MRPS24, SPRR2F, MFHAS1, SLC41A1, PDP1, PRNP, MRPL47, PTGES3, RPUSD1, DDX60L, MORC2, BASP1, MYC, FZD6, STK17A, MDGA1, CHCHD2, CCDC8, UBE2T, TENM2, PTPRD, CKS1B, MRPS34, IL1B, HOXB7, UBE2S, ASPN, PXN, DDX28, VBP1, IGF2BP1, BOLA2B, TNFAIP6, NRCAM, DNAJB11, SLC6A15, EXOSC4, COL24A1, KRT1, PDIA6, CMPK2, CCND2, OCIAD2, SCPEP1, KIFC1, MAGEA3, PYCARD, PLEKHA1, TBCCD1, ZWILCH, BRI3BP, ITGA6, ILRUN, ATP13A3, ALDH1B1, MYO7A, SNAPC1, SLC25A22, NELL2, PGK1, MRPL11, CALML5, PAK1IP1, PLB1, TWSG1, FAM219A, SLC52A2, MBIP, CENPE, MMP13, PRKAB2, TM4SF19, NDE1, JAG1, OLFM2, MT1E, MSH6, KCNMB3, YJEFN3, NREP, GGT1, WASHC5, BYSL, ZNF280C, GCLC, DAPK3, ELF4, ALOXE3, KRT6B, ENTREP3, PGAP1, TRPC6, LAPTM4B, GSDMA, SLC38A11, RIN2, RNF2, JOSD1, ADAMTS7, RPF2, ACAN, DHX33, PSMC1, H2AC21, FEN1, FGD6, TAF2, PPP1R14B, SESN3, PSORS1C1, BRMS1, NOMO1, NUP155, RBL1, UNG, NSD2, KIAA0930, HILPDA, FRRS1, DNAJC2, CCDC137, ANXA5, CXCL8, LRRC59, LRRC8E, CPT1A, IFITM1, AKR1B10, AEN, STK3, SYT1, KIAA0040, BRD9, UGDH, PALLD, SNRPC, POU3F1, CTLA4, ZYG11A, PPP1R14C, STC1, APOE, AHCTF1, ADAM17, LMNB2, CSPG4, PSMB4, ENOPH1, SMIM13, GSDMC, GALNT14, LSM5, TIPIN, H2BC18, CAD, TRIM47, SEH1L, FMNL3, PRSS21, DKK1, PARPBP, SNRNP40, FIBP, PHLDB2, CORO6, UBA2, MCM6, GTF2H3, FANCA, TRIM28, NMNAT2, DTYMK, GNB4, CPSF3, FRAS1, OAS3, COL18A1, FLVCR2, THBS2, STIP1, RAB7A, UBE2V2, COL27A1, TDRP, SLC39A14, RAB32, ITGA11, HSP90AB1, ZNF695, MB21D2, RAP2B, NUP205, KIFC3, RTP4, ISG20L2, PLA2G4F, HLTF, PHLDA2, PPFIA3, MEFV, PTPN12, TCFL5, LIN7A, SHISAL1, TUBA4A, TUSC3, IFITM3, BCAM, CTTN, HMOX1, NOD2, MRPL51, BCHE, FSTL3, DGKI, CCNE1, AIM2, PTGES, TNFAIP1, MRPS15, CCDC77, GPR161, C18orf54, GOLIM4, CHTF18, KRTDAP, CDCA8, IL36RN, GABPB1, FTL, PLAG1, SLC2A6, ADISSP, SIAH1, LYPD6, ULBP1, MEAK7, CCNB1, KIF3C, NOLC1, FOXK2, SDR9C7, AMMECR1, SNAI2, SHISA2, TRMT112, IGF2R, CXCL14, PPAT, EDIL3, LRR1, MTERF3, PCDHB14, CCT7, NSMF, TMEM106C, PTHLH, TGFB2, PTDSS1, BUD31, BAMBI, HTRA3, TRAF7, PPIA, HEATR1, RBP1, PSMD2, LSM12, KIF23, GTPBP4, TRPV3, COL4A2, HRH1, MED30, CHSY3, LPCAT1, H2AC7, CYP4F11, FADS3, GPRIN1, TPCN2, PSMB1, NUTF2, TTC4, SHMT2, CASP14, UBA6, POLE, MRPL28, CDKN3, SPIRE1, PI3, SH2D2A, TIGD5, BAK1, IFI35, SNRPG, HMCES, MYCL, P4HA3, TYW2, SLC6A11, YEATS2, PLEKHG4, MRTO4, ENAH, CREG2, PSMD12, ENO2, PSME3, H1-5, CTSV, PI15, PDCD5, TSN, IRS1, DARS2, LAD1, MAGEF1, SMAD7, BOLA3, MSC, RAB3IP, PRPF4, HEPHL1, FIRRM, ZNRD2, ATAD3A, CNTNAP2, CKLF, TFRC, SAMD1, MT2A, SFXN5, E2F4, UNC119, UTP4, PIP4K2C, JPH1, ERCC6L, TONSL, FZD1, DQX1, DKC1, RPL39L, F2R, MMD, CTHRC1, LRIF1, GPC3, HPRT1, ZBTB35, SLC3A2, CENPA, ANP32E, COA6, YIF1B, KRT5, RPL22L1, ACP7, SLC39A4, OTULIN, PPM1G, CDA, COL4A5, SLC20A1, TBX18, MRPL3, SLC10A3, IRAK1, AGO2, NAXE, KLK5, DDIT3, HTR7, ARSJ, CPT1B, TRPM2, SLC35F2, CIP2A, CLSPN, GTF2F2, ABCC4, RGS4, AKR1C2, AHSA1, NR2C2AP, ATP6V1E1, SF3B4, PDGFB, ABCF1, BLOC1S3, SAMSN1, NPR3, PSMD13, NDRG1, BCAT1, YDJC, IFNLR1, HACD2, CEL, SEPHS2, RNF26, ICOS, DUSP12, KCTD15, STRN3, LYAR, ZNF281, MTFP1, ANKRD50, WDHD1, EZH2, TNIP3, H2AZ1, CHST2, NUP62, METTL26, EGFL6, DTL, EIF2AK2, BLM, ERAL1, CKAP4, EIF4G1, SNRPB, FCGR3A, TDRD5, EIF2S1, TATDN1, STAT2, GARS1, PARP12, TCF3, THOC5, POP7, ATP6V0B, POLR2G, PGBD5, ZNF593, TNFRSF10D, AJAP1, PAICS, SACK1H, SCUBE3, MAGED4, DSG2, CMIP, THBD, CLMB, ADGRE2, CASP1, CMSS1, RMI2, MRGBP, KRT14, GPRC5D, RAD51, ANO6, MOCOS, POTEG, HAPLN3, KIAA1549L, SQLE, FZD7, GGCT, KIF7, EMILIN1, FOSL1, RSRC1, KIF18B, SOX15, FLRT3, ADAR, PAQR3, ACAP2, CASK, SLC38A7, PA2G4, IL1RAP, MMP11, GREM1, TTL, WDR91, PLCXD2, MLF1, TOMM22, NPNT, H1-0, TNC, WDR75, TFB2M, UXS1, ANO1, RPP40, GBP5, H2BC4, INHBA, RANGAP1, HSPA12A, NUDT5, LACTB2, DYNLT2B, ZFP64, H1-10, CD320, RPP25, DNAH17, TDRD1, SMTN, NDC1, PIMREG, C12orf56, SLC15A1, PCYT1A, APOL1, HTATIP2, POLE2, LRPPRC, HDAC2, PDIA5, CCNA2, SPHK1, PIK3CA, IPO9, UGT8, PCDH19, SKP2, HMGA1, SPC25, MINPP1, NPL, NRSN2, RNF144A, CD300E, CDH2, ST6GALNAC2, NRAS, MNMIP1, SET, PLD3, ZNF74, NETO2, H2BC13, SENP1, EIF4A1, CLEC5A, SLAMF8, TNFRSF11B, KRT16, SLC16A1, CRMP1, PYGL, BTG3, ANKRD29, FAP, TEAD2, F2RL2, TPBG, LSM2, HOMER3, VSNL1, CCDC88A, AMTN, MAGEA10, KDM1A, IGFBP2, UQCC4, RPL26L1, ZNF385A, RRS1, FILIP1L, THSD1, NIPA1, PSMB2, ECT2, CEP72, ATP1B3, PFKFB3, MMP7, HAVCR2, PSMG3, CDH8, KNSTRN, SLC44A1, IGF2BP3, PNPT1, AP2S1, COL13A1, PTPRE, NCAPH, FSCN1, SACK1G, PBX3, ACTL6A, XRCC6, CD274, SLCO1A2, TIMELESS, RPE65, XAF1, CD68, E2F3, SMC2, PPP1R18, PPARD, H2AX, CEMIP, HS3ST3A1, CEP85, PMEPA1, PSMD1, PSMD3, MRM2, JUP, SNRPD2, SOX2, CYP27C1, FBXO41, GLI3, FSBP, PAIP1, KIF11, HS6ST2, POMP, HDGFL3, TUBB2A, MAPK8IP2, MRPL58, COL1A1, CHAC2, METTL5, ETV5, PSMB5, PLEK2, KTN1, H2BC11, DSC3, TXNRD1, NTRK2, QSOX2, POP1, SPTSSA, BST2, H2AC18, KPNA2, PDRG1, ADRM1, FTH1, SLC9B2, CIAPIN1, SCN8A, CNIH4, TGFB1, ITGAV, PGF, KYNU, APMAP, LDHA, WDR72, R3HDM1, ETV4, TOP2A, BRIX1, POSTN, B4GALNT1, MRPL14, CCL22, IRF7, NIP7, REXO4, DYNC1I1, TAF1A, HSP90B1, H1-4, CSE1L, MAP3K21, ANKLE2, LOXL2, CCDC150, KIF14, PSME4, MAP7D3, PAFAH1B2, PCLAF, CCN3, CENPP, SF3B6, COXFA4L2, DIAPH3, AFAP1L1, H3C13, SLC19A1, IER3, TXNDC9, RIN1, IFIT2, MAP7D1, HES2, GPR15LG, KLHL5, ESYT3, MNDA, GLRX3, HMGB2, KRT17, NECTIN1, PXYLP1, COL6A1, MOB1A, MTHFD1L, PCSK9, KNTC1, GSTCD, SINHCAF, PARP1, BCL2A1, WDR76, CPA4, ANGPTL2, GPSM1, FPR3, SLC6A8, HMMR, HORMAD1, TGFA, SLCO1B3, GPATCH4, SSRP1, FGFBP2, ITGB6, TEX30, CORO1C, LY6K, NID2, IFI6, ECE2, LYSET, IFIT1, FNDC3B, YWHAQ, IARS1, DTX3L, DCUN1D1, MTCL2, TSPAN9, PAX8, APOL2, STEAP1, PFKM, HLA-A, ANKRD52, NUSAP1, INTS7, MYNN, ANTXR1, POLR2D, ADAMTS14, NOP56, C1QBP, CDC25A, MYO5A, SPAST, WNT5A, YEATS4, GPX2, WASF1, WNT10A, POLR2H, POLD1, VEGFC, BUB1, CDSN, CIBAR1, RCC1, NCS1, KIF16B, CUX1, SPR, DNAJB5, CALB1, PITPNB, HERC5, SMG7, SLC4A3, COX17, SMS, SLCO3A1, CERS6, BOLA2-SMG1P6, EHHADH, URB2, ZMYND19, BUB1B, NEMP1, SAPCD2, COX6C, SRPK1, SGO1, EID3, TMEM201, PVR, FOXN1, ADK, SGO2, RUMY1, SCHIP1, RIOK1, FAT2, CENPI, KIF18A, DNA2, ADAM10, CCDC86, ZNF469, YKT6, GPR176, KRT6A, MXRA5, LIN9, COL5A1, PDGFRB, KCNMB2, TUBA1C, NFE2L1, HSP90AA1, GINS2, E2F1, ABCC5, GAPDH, LTO1, MAP4K2, SAAL1, MCM10, NPC1, LRFN4, SPRR2B, ITGA5, TDG, ASPRV1, PAFAH1B3, ADAM23, ZFHX4, PANX1, AP3M2, PRMT1, DNAH14, TUBG1, SMOX, PPFIA1, PTMS, GLS, ZFAND2A, GPR68, OSTM1, RRM2, CDK2, ATP13A5, CHD1L, IKBIP, MIS18A, IFI44L, OASL, PRIM2, DNAJC19, ABCC1, ABL2, TGIF2, DEPDC1, MMP14, LDHB, DPP4, HDGF, IL12RB2, PSMD11, C5AR1, CDCA2, BICD2, ADAMTS6, ZNF146, SRM, CTSK, PFDN2, KIF15, PML, MAGEA6, LUZP1, RNASE7, COL3A1, AKR1C3, DBF4, DIPK2A, CDC7, TMEM54, NOP2, P4HA1, SPRR2G, NTS, SGK1, ACOT7, FAM131A, BCL11B, NIFK, TMEM45A, FFAR2, TAP1, H2BC21, LMNB1, TGFBI, TCF19, TEAD4, SEC23A, NMI, GRIA3, STMN1, C1orf74, VAV2, DEGS1, MSRB1, CHI3L1, CABYR, DDX49, TSPAN18, DLGAP1, TMEM38B, TSEN15, DDHD1, UMPS, SNRPD1, OPA1, TROAP, NXT1, SAE1, GAREM2, CDT1, TPD52L2, RBM34, LAGE3, GCLM, PLSCR3, GRINA, DGUOK, SFR1, HMGB3, KLK6, RNF7, SYCP2, FXYD5, PTPN14, CHN1, DCLRE1B, MYBL2, ADAMTS2, SIGMAR1, RPA1, MET, VMA21, UBE2L3, PACC1, NAA50, TANC2, INHBB, FASTKD4, GPR153, AJUBA, COL6A3, MPP3, DSCC1, ZNF707, MACROH2A2, GSTO1, MGME1, AUP1, PFKFB4, E2F7, ILF2, PTPRK, TOPBP1, PARN, TRIB3, HACD3, PSMD4, HAS2, SPP1, CSGALNACT2, IL24, WDR4, PITPNM2, APBB2, RAB38, SUGCT, RNF217, COL4A1, CD109, GALNT18, CDK5R1, MIMS1, NDUFB9, PERP, FKBP1A, MRPS23, WDR62, TRAM2, PPIF, FGF12, TTK, MAGED4B, ULBP2, PDAP1, FBXO2, RAD23A, MICAL3, ZNF697, ZNF367, SNRPD3, CXCL5, POLA2, EFNB1, MRPL36, CABLES2, S1PR5, FOXM1, PSMA4, H3C12, RAB31, MEGF10, DYSF, HK2, PLA2G4D, C12orf75, PARL, NCKAP5, CYP19A1, NFKBIA, HSPD1, C3orf52, NEK7, NRIP3, PLAGL2, DSC1, CFL1, IFI44, PSMC3, EXT2, COL7A1, DPY19L1, PPP2R2C, DCBLD1, ARHGAP11A, SAC3D1, ARHGEF4, ACKR3, SLBP, GSTM3, FCGR3B, PGAM1, COL17A1, ARL13B, NABP2, ABCD1, SLC35E4, SENP5, H3C15, PRR11, BNC1, EXTL3, TSC22D2, TFPI2, ZP3, SLC29A1, PSMA1, BCL2L12, JARID2, STRAP, GINS3, NEK2, HSPA1A, GTF2E2, MRPL13, H4C8, STX6, OLFML2B, SENP3, CLIC4, VRK1, CCR1, SEZ6L2, TMEM185B, CDR2L, PLAT, SCN2A, GLI2, SCNN1D, MIX23, GLRX5, TYMP, PRMT3, YBX1, TREM1, NUDT1, GDPD2, PLBD2, THY1, SPRR1B, GAS2L3, EGFR, NLN, IER5, MASTL, NT5E, IGSF3, RAI14, FABP4, COL8A1, SIRPA, KLF7, YWHAG, SEMA4F, CDHR1, IFIT3, HGH1, TGFBR1, PNP, SERPINB5, SRC, NRM, DMKN, EFNA1, TDO2, NDRG4, TOP1MT, MICAL2, C21orf91, CHODL, FEZ1, ZNF165, PCDH7, FOXE1, FKBP4, TAGLN2, CEP19, USB1, LILRB2, AKR1C1, PTK7, NRIP1, HSPA5, MRPL17, FKBP9, CDC27, JPT1, POLR1B, GLIPR1, OSMR, TGFB3, MAP4K4, MAZ, UCHL1, CD177, ADSL, TCHH, DEPDC1B, CAV2, NDC80, SACK1B, TMPRSS13, WDR43, CCT5, FABP5, PAK1, POLD2, SNRPF, YRDC, TTC7B, PLEKHG4B, POU6F2, NDUFS6, RHBDD3, CPAP, FIGNL1, UBASH3B, RAE1, RFLNB, ARPC1A, PDGFA, MELK, CHAF1A, SERPINE2, ORC5, MX1, GAS1, KNL1, PIGA, NMD3, CBX2, TRPA1, PTGS1, JAKMIP2, SPRR2E, KLHL24, RRM1, FBLIM1, MRPL18, HK3, TNNT1, SASS6, USP31, LAMP3, SLC39A6, LOXL3, CENPO, EXOSC2, RFC5, LAMA3, TRIP13, ACLY, SPRY4, SLC52A1, TCP1, HOXA9, EPHB4, HSF1, NCLN, IMPDH1, HMGA2, DACT1, MYO3B, NLGN4X, SERPINI1, CDC25B, SMC4, NAB2, TENM3, CDKN2A, HAP1, PSTPIP2, VCL, RPA3, TFG, NME2, DSG1, TICRR, PSMD7, MRPS12, GNA12, PTP4A3, PTGFRN, NLRC5, DDX31, CTPS1, BIRC5, GALNT2, MCM5, NOP58, TESMIN, PRODH, WDR18, PTAFR, CDCA4, PLEC, GGH, SLC1A4, BRCA1, MRPL15, DGCR6, IFI16, KCNQ5, LCE3E, ANP32B, MAPRE1, HCK, ZC3H12C, GDA, COLGALT1, TMEM44, NSUN5, C1QTNF5, SLC31A2, FCGR2A, LAYN, CNTN1, SHC1, TMTC3, AP1S1, MYH10, TYMS, HAS3, RECQL4, TMEM86A, P2RY1, FJX1, RNF19B, HYCC1, STC2, TMEM63B, RAB6B, FANCE, CAPRIN2, GFM1, CHSY1, LIPG, COL5A2, DSE, TNFRSF18, CECR2, B4GALNT3, ADAMDEC1, ADAMTS12, ITPR3, PTTG1, CENPW, P4HA2, CTSB, MEIS3, CISD2, ACVR1C, NLRP3, SLC25A32, SSB, SPOCD1, SLC12A8, WDR5, HOXD10, NID1, MTHFD2, MKI67, LAMB3, RHOC, ACSL4, BEX3, BORA, MSR1, SLFNL1, ARMC1, H3C14, AKR1E2, TNK2, ID3, SPRR2D, MRPL12, ITGB1, TINAGL1, COMMD2, ABHD3, SLC25A17, PSMD14, GM2A, H1-1, SYT12, MAGEA4, IGF2BP2, PDCD11, VEZT, CA12, LACTB, MZT1, GNAI1, DCTPP1, FSAF1, GPI, CEP55, TNFAIP3, THBS1, PES1, BID, USP39, SPINDOC, KLHL23, FSTL4, DUSP10, GTF2E1, SFRP4, STIL, PPME1, TRIM69, RAD21, TPST1, LGALS1, ATP6V1E2, COL10A1, MXRA7, FYTTD1, IER5L, DSC2, NRBF2, SOX4, APOC1, TAP2, DCUN1D5, CHEK1, LCP2, TTF2, SLC5A6, EML6, PIEZO1, RIF1, XRCC4, CBR1, TUBB2B, DCBLD2, SCN9A, WFDC12, PSRC1, NSUN2, HELLS, KCNJ15, OLR1, PSMC3IP, TMEM97, HAUS6, EBNA1BP2, FLG2, C6orf141, C1orf216, DHX36, ARNT2, RCN2, FADD, AGRN, H4C3, PAX6, NUP37, RAB12, PARP14, RELL2, LYPD6B, FBXO5, NAE1, KLF10, CDC123, PPP4R4, BSG, RNMT, TGIF1, MFN1, CST1, METTL8, BGN, C8orf33, TIMM17A, IRF6, NME1, SLC9A2, EFNA3, ALDOC, GMPS, FBXL6, XPO5, LAMB1, PLEK, GMFB, PEDS1, FAXC, NANP, RASGEF1A, CKAP2L, APOBEC3B, KIF4A, ARRDC4, OSM, ACD, STON2, SPAG9, SRXN1, NRN1, DLGAP5, AFAP1L2, FKBP10, PAQR4, SDK2, SLC36A1, SLC20A2, METTL1, SERPINH1, CHST15, FXR1, GAS2L1, SRPK2, S100A3, MAD2L1, UPP1, MAD2L2, PHF5A, GJB4, NRP2, KRT10, PYCR3, MELTF, GRIN2D, PSMA6, LSG1, DNTTIP1, B4GALT2, SLC39A1, RHEB, TPMT, CD44, TNFRSF10B, RGS20, BANF1, HELZ2, CAMSAP2, CCDC51, DEK, BICD1, CMKLR2, SELENOI, ABCA12, NCAPD3, POLR3G, TM2D2, SOX12, RFC4, CTSZ, NFIL3, POTEF, TYROBP, H2BC15, POTEI, SEC61G, SLC38A5, SCD, PRKDC, XRCC2, ERVMER34-1, F11R, FREM2, FGF11, COL12A1, DPM1, NAV1, STXBP5L
